Paper: PMC10358854
Gene lists read by software from the paper's tables and supplementary files (Rummagene). Names were converted to human gene symbols, whatever the organism studied; row order is not kept.

Column: Table_1.xlsx-Supplementary_Table1-Unnamed_3; Table_1.xlsx-Supplementary_Table5-Unnamed_3
Caption: Click here for additional data file
Genes (18): TASP1 ABCC11 BIRC6 OTOP1 NETO1 NAALADL2 FAM170A NUP42 CCSER1 VPS53 ZNF737 SLIT2 EXOC6 GRIK2 TMEM119 GRN OR2A14 NSUN3

Column: Table_1.xlsx-Supplementary_Table2-Unnamed_2; Table_1.xlsx-Supplementary_Table3-Unnamed_2; Table_1.xlsx-Supplementary_Table4-Unnamed_2; fonc-13-1161639.pdf-2-Nearest_Gene
Caption: Click here for additional data file
Genes (9): GRIK2 FAM170A NSUN3 SLIT2 TMEM119 GRN CCSER1 OR2A14 EXOC6
